Gene lists read by software from the paper's tables and supplementary files (Rummagene). Names were converted to human gene symbols, whatever the organism studied; row order is not kept.

Genes (12): BTK CD40LG CXCR3 CYBB GABRA3 GABRE GABRQ IL13RA1 IRAK1 MAOA MAOB TLR7
Column: v1.xml-Table_1-X-linked_Gene

Paper: PMC10286730
